Paper: PMC12775541
Source: Rummagene, which extracts columns of genes from supplementary tables. Genes are given as human symbols even where the study used another organism, and not in the table's order.

Column: 41467_2025_68101_MOESM9_ESM.xlsx-Fuzzy_clustering-Protein
Genes (1371): A1BG AARS2 ABCD3 ABHD10 ABI3 ACAA1 ACADSB ACADVL ACAT1 ACLY ACOT1 ACOX1 ACOX3 ACP2 ACP3 ACSF3 ACSL1 ACSL4 ACTR6 ACY1 ACYP2 ADAM10 ADAM17 ADD2 ADH5 ADSL AFG3L2 AFM AGFG2 AGK AGPAT3 AGRN AHNAK AIDA AIFM1 AK2 AKAP7 AKR1C3 ALAD ALB ALCAM ALDH18A1 ALDH1A1 ALDH1B1 ALDH3A2 ALDH3B1 ALDOA ALG1 ALG9 ALS2 ALYREF AMBP AMDHD2 ANGEL2 ANKHD1 ANKRD22 ANKRD44 ANO10 ANO6 ANP32E ANPEP ANXA3 AP1M1 AP1M2 AP2M1 AP3M1 AP3S1 AP5B1 APCS APEH API5 APLP2 APOD APOL1 APPL1 AQR ARAP2 ARF1 ARHGAP25 ARHGAP26 ARHGAP9 ARHGEF1 ARID1A ARIH1 ARL13B ARL15 ARL3 ARL5A ARL6 ARMC10 ARPC2 ARPC3 ARPC5 ARRB1 ARSB ASNS ASRGL1 ATAD2 ATG4C ATM ATP11A ATP11B ATP11C ATP13A2 ATP1A3 ATP2B1 ATP2B4 ATP5F1A ATP5F1B ATP5MK ATP5PO ATP6AP1 ATP6V0A1 ATP6V1A ATP6V1D ATPAF2 ATRN ATXN10 ATXN2L AUH AZGP1 AZU1 B2M B3GAT3 B4GALT1 B4GALT7 BAG2 BAZ2A BCL11B BCLAF1 BIN1 BLMH BLTP2 BPI BPNT1 BRAF BROX BSG BST1 BST2 BTD BZW1 BZW2 C1orf35 C3 C4A C5 C6 C7 C7orf25 C8G CALR CAMKK2 CAMP CAND1 CAPN2 CAPN7 CAPZB CARD19 CARD9 CASP2 CASP6 CASP8 CAT CCAR2 CCDC12 CCDC134 CCDC43 CCDC88A CCDC9 CCND3 CCT3 CCT6A CCT8 CD101 CD109 CD14 CD226 CD247 CD2BP2 CD300A CD36 CD3D CD40 CD46 CD47 CD55 CD93 CD99 CDA CDC42 CDC50A CDK17 CDK19 CDK6 CEMIP CEP135 CEP170 CEP250 CEPT1 CERT1 CFAP410 CFD CFHR1 CFI CFL2 CFP CHCHD2 CHD7 CHLSN CHMP2A CHP1 CHRAC1 CHST2 CHSY1 CLCN7 CLEC1B CLIC3 CLPB CLTA CLTCL1 CMC1 CMTM5 CNNM3 CNP COMMD1 COMMD2 COMMD5 COPB1 COPB2 COPE COPS3 COPS4 COQ5 COQ6 COQ9 CORO1C COX4I1 COX5B COX6A1 CP CPEB2 CPM CPNE2 CPNE3 CPNE8 CPOX CPT2 CPXM1 CR1 CRAT CRIPT CSF2RA CSNK1G1 CST3 CST7 CTBP1 CTDSPL2 CTSB CTSC CTSG CTSZ CWC22 CX3CR1 CXCL2 CXCL3 CYB5R3 CYCS CYFIP2 CYP27A1 CYP4F3 CYP51A1 CYRIB CYTH4 CZIB DAD1 DAGLB DARS1 DCK DCP2 DCPH1 DCTD DCTN6 DDHD2 DDT DDX20 DDX24 DDX27 DDX3X DDX47 DDX55 DDX6 DDX60 DECR1 DEFA3 DEPDC5 DFFB DGAT1 DGKH DGLUCY DHODH DHRS7 DHX30 DICER1 DIDO1 DIMT1 DIS3 DIS3L2 DKK1 DLD DLG4 DNAAF10 DNAJA1 DNAJA2 DNAJA4 DNAJB1 DNAJB11 DNAJC5 DNAJC6 DNAJC7 DNTTIP2 DOK2 DPEP2 DPP7 DPYD DRAP1 DSE DTD1 DUT DYRK1A DYSF ECHDC1 ECM1 EDC3 EEF1B2 EHMT1 EIF1 EIF3F EIF3J EIF4A1 EIF4A2 EIF4A3 EIF4G1 ELANE ELAVL1 ELOB ELOC ELOVL5 ELP6 EMC1 EMC2 EML2 EMP3 ENDOD1 ENG ENO1 ENO2 ENO3 EOGT EPG5 EPHX1 ERBIN ERCC3 ERLEC1 ERLIN1 ERLIN2 ERMP1 ERP44 ESAM ESD ESYT1 ETFB ETFDH EVL EXOC4 EXOSC3 F11R F12 FAH FAM120A FAM169A FAM174A FAM20B FAM3C FAM91A1 FARS2 FARSB FAU FBL FBXO30 FBXO45 FBXO6 FCGR1A FCGR3A FCGRT FCHO2 FCN1 FDXR FEN1 FERMT2 FHIT FKBP11 FKBP15 FKBP2 FKBP7 FLAD1 FLI1 FMNL1 FN1 FN3KRP FPGT FRMD8 FSCN1 FTH1 FUBP3 FUCA2 FUS FXN FYTTD1 GABARAPL2 GALK1 GALNT2 GALNT4 GAPDH GARS1 GATAD2A GBE1 GBP1 GBP2 GBP3 GBP5 GC GCA GDAP1 GDE1 GDI1 GDI2 GET1 GET3 GET4 GFM1 GFM2 GFPT1 GGA2 GGCT GGH GIMAP1 GIMAP1-GIMAP5 GLIPR2 GLO1 GM2A GMEB1 GMPR GMPR2 GMPS GNAI1 GNAI2 GNAS GNB2 GNG5 GNG7 GNL1 GNL2 GNS GOLGA3 GOLIM4 GOT1 GOT2 GP1BB GPATCH8 GPD2 GPI GPN1 GPR108 GPX4 GRB2 GRK4 GRWD1 GSDMD GSK3A GSR GSS GSTO1 GSTP1 GTF2E2 GTF3C2 GTPBP6 GZMA GZMB GZMH GZMK GZMM H1-2 H2AC21 HACD2 HAGH HCCS HCLS1 HDAC1 HDGFL2 HDHD2 HDHD3 HEATR5B HEBP1 HECA HGD HINT1 HLA-E HLA-F HMOX2 HNRNPA0 HNRNPH1 HNRNPH2 HNRNPH3 HNRNPK HNRNPM HP HP1BP3 HPF1 HPRT1 HPX HRG HS1BP3 HS2ST1 HSD17B4 HSPD1 HSPG2 HTRA2 HYAL3 HYI HYPK IARS2 ICMT IDE IDH3A IDS IGBP1 IGFALS IGFBP7 IGLL5 IGSF8 IL16 IL17RA IL4I1 IL6ST INPP4A INPP5D INPP5K INPPL1 INTS2 INTS4 INTS5 INTS9 IPO8 IRF2 ISOC1 ISY1 ISYNA1 ITFG1 ITGA2 ITGA2B ITGA5 ITGAM ITGAV ITGB1 ITGB3 ITGB7 ITIH3 ITIH4 ITPA ITPR3 ITSN2 JAK1 JMJD7 KAT7 KAT8 KATNB1 KCNA1 KDM2A KHSRP KIAA2013 KLHDC4 KLKB1 KPNA3 KPNA4 KPNB1 KRI1 KRR1 KRT2 KRT5 KRTCAP2 LACTB2 LAMA4 LAMB1 LAMP1 LAMP2 LANCL1 LAT LCK LCN2 LGALS3BP LGALS8 LIG3 LILRA3 LMAN2 LMAN2L LMNB2 LNPK LPCAT1 LRCH3 LRP1 LRPPRC LRRC40 LRRC47 LRRC57 LRRFIP1 LSM14A LSP1 LTF LYAR LYRM7 LYSMD2 LYZ LZIC M6PR MAEA MAGT1 MAN2A1 MAN2B1 MANF MAP1S MAP2K1 MAP2K2 MAP2K3 MAP4 MAP7D1 MAPK1 MARCKSL1 MARS1 MAST3 MATR3 MBD1 MBD2 MBD3 MBD4 MBLAC2 MCEMP1 MCTP1 MCTS1 MDC1 MDH1 MDH2 MDK MDP1 ME2 MEAK7 MECP2 MED23 MED24 MEN1 MEST METAP1 METTL13 MFF MGAT2 MGAT5 MGST1 MICU2 MIEN1 MIMS2 MIX23 MKRN2 MLEC MMAA MMP8 MMP9 MMS19 MMUT MOB4 MOSPD2 MPO MPV17 MRGBP MRPL1 MRPL11 MRPL35 MRPL40 MRPL57 MRPL9 MRPS27 MRPS31 MRRF MTA2 MTAP MTFP1 MTHFD1 MTIF3 MTM1 MTMR9 MTOR MTPN MTX1 MVD MX1 MYDGF MYH11 MYH9 MYO1D MYO1E MYO1G NAMPT NAPB NCALD NCAM1 NCBP1 NCBP2 NCEH1 NCSTN NDE1 NDUFA10 NDUFA2 NDUFA3 NDUFV2 NELFB NELFE NFAT5 NFATC2 NFATC2IP NFE2 NFKBIE NFU1 NFYC NIBAN1 NIPSNAP2 NIT1 NLN NLRC3 NME1-NME2 NMRAL1 NOM1 NOMO2 NOP9 NPEPL1 NR2C2 NRBP1 NRDC NSL1 NSMCE4A NSUN2 NT5C2 NT5E NT5M NTMT1 NUBP1 NUBP2 NUBPL NUCKS1 NUDT5 NUP107 NUP133 NUP160 NUP205 NUP214 NUP35 NUP43 NUP93 NUP98 OCIAD1 ODR4 OLA1 OPA1 ORC3 ORM1 ORM2 OSBP OSBP2 OSBPL9 OSCAR OXCT1 OXSM P2RY1 P3H1 PAAF1 PADI4 PAFAH1B1 PAFAH1B2 PAFAH1B3 PAICS PAIP1 PAK1 PAK2 PAN3 PATL1 PBXIP1 PCBP2 PCIF1 PCNP PDAP1 PDCD6IP PDE12 PDGFA PDGFB PDGFC PDGFD PDHB PDHX PDK3 PDP1 PDS5B PDXDC1 PEBP1 PECAM1 PECR PEDS1 PEPD PEX11B PEX6 PFDN5 PFN1 PGAM1 PGAM5 PGD PGM1 PGRMC2 PHAF1 PHB1 PHB2 PHF2 PHF5A PIEZO1 PIGB PIGU PIK3R2 PIP4K2B PIP4P1 PITHD1 PITPNB PKHD1L1 PKN1 PLA2G15 PLBD1 PLD1 PLEKHF1 PLEKHO2 PLGRKT PLOD3 PLPP6 PLSCR1 PLSCR3 PLXNB2 PML PNP POFUT4 POLDIP3 POLR1G POLR2A POLR3A POLR3F PPCDC PPIA PPIB PPIF PPP1CB PPP1CC PPP1R11 PPP1R12A PPP1R12C PPP1R18 PPP1R3E PPP1R7 PPP2CA PPP2R2A PPP2R2D PPP2R5E PPP3CB PPP6R1 PPP6R3 PRDX1 PRDX3 PRDX4 PREB PRF1 PRKAA1 PRKAB2 PRKCB PRKCH PRKD2 PRKX PRMT2 PRMT5 PROS1 PRP4K PRPF31 PRPS2 PRRC2A PRRC2C PRTN3 PSIP1 PSMA1 PSMA2 PSMA3 PSMA4 PSMA6 PSMA7 PSMB1 PSMB2 PSMB3 PSMB5 PSMB6 PSMB7 PSMD11 PSMD14 PSMD5 PSME1 PSME2 PSTPIP2 PTBP3 PTDSS2 PTGES3 PTGIR PTGR2 PTP4A1 PTPN6 PTPN7 PTPRE PTRH1 PUDP PURB PXMP2 PYHIN1 QRICH1 QSOX1 RAB10 RAB11B RAB12 RAB21 RAB29 RAB2A RAB31 RAB3A RAB4A RAB4B RAB7A RAB8B RAB9A RAC2 RAD23A RAD9A RAF1 RALA RALB RANGAP1 RAP1B RASA2 RASAL3 RASSF5 RBKS RBM14 RBM15 RBM34 RBM39 RBM5 RBMX RBP4 RBP7 RCC1 RDH14 RDX RECK REEP6 RELN RENBP RETN REXO2 RFC1 RFC4 RFLNB RFT1 RFTN1 RFX1 RFX5 RGS14 RGS3 RING1 RIOX1 RMC1 RNASE2 RNASE3 RNASEH2A RNF14 RNF169 RNF2 RNF213 RNF7 RNGTT ROCK1 RP2 RPAP1 RPIA RPL15 RPL17 RPL23A RPL39 RPL8 RPN1 RPRD1B RPS15 RPS2 RPS26 RPS28 RPS6KA3 RPS6KA5 RRBP1 RRP1B RSPRY1 RTN3 RTN4 RUNX1 RUNX2 RUNX3 S100A12 S100A8 S100A9 SAE1 SAFB SAFB2 SAMD9L SAMHD1 SAP30BP SARNP SART1 SBF1 SCAMP2 SCFD1 SCP2 SCYL3 SDF2L1 SEC11C SEC22B SEC62 SELENOH SELENOP SEMA4A SEMA4B SEMA4D SEMA7A SENP3 SEPHS2 SEPSECS SEPTIN1 SEPTIN11 SEPTIN2 SEPTIN6 SEPTIN7 SERINC3 SERPINE1 SETD1A SF3A3 SF3B1 SF3B2 SFXN1 SGF29 SGPL1 SH2D1A SH2D1B SH2D3C SH3BGRL SH3BGRL2 SH3BGRL3 SH3GLB2 SH3KBP1 SHOC2 SHPK SIAE SIGLEC9 SIGMAR1 SIN3A SIRAL2 SIRPA SIRPB1 SKP1 SLA SLC12A6 SLC17A5 SLC18A2 SLC25A12 SLC25A24 SLC25A32 SLC25A42 SLC27A2 SLC2A1 SLC35A4 SLC35F6 SLC38A12 SLC3A2 SLC41A3 SLC44A1 SLC44A2 SLC4A1 SLC66A2 SLC67A1 SLC6A6 SLC7A1 SLC7A5 SLFN11 SLFN5 SLK SLTM SMAP1 SMARCA2 SMARCB1 SMARCC2 SMC4 SMCR8 SMPD1 SNAPIN SNCA SND1 SNF8 SNIP1 SNW1 SNX12 SNX2 SOD1 SORT1 SP110 SPARC SPATA13 SPCS3 SPIN1 SPR SPTLC1 SPTLC2 SRBD1 SRP14 SRPRB SRRT SRSF11 SRSF5 SRSF9 SSR3 SSR4 ST6GAL1 STAB1 STAG1 STAG2 STAMBP STAP1 STAT1 STAT4 STBD1 STEAP4 STEEP1 STK38L STK39 STOM STON1-GTF2A1L STRAP STX12 SUCLA2 SUCLG2 SUN2 SUSD1 SYF2 SYNE2 SYNGR2 SYS1 SYTL2 TACC2 TAF15 TAF6 TAFAZZIN TAMM41 TAOK1 TAOK3 TAP2 TARDBP TARS1 TARS3 TASP1 TBC1D1 TBC1D10A TBC1D10C TBC1D15 TBC1D9B TBCA TBCEL TBK1 TBL2 TBX21 TBXAS1 TCERG1 TCP1 TDRP TECPR2 TELO2 TEP1 TERF2IP TES TF TFG TGFB1 TGFBI THBS4 THEM6 THNSL1 THRAP3 THUMPD1 TIMCC TIMM21 TIMM23 TIMM50 TIMMDC1 TIMP1 TK2 TKT TLR1 TM9SF2 TM9SF3 TM9SF4 TMC6 TMED10 TMED4 TMED7 TMEM11 TMEM168 TMEM214 TMEM50A TMEM68 TMEM87A TMEM94 TMOD3 TMPO TNFSF13 TNPO1 TOLLIP TOM1L2 TOR1AIP1 TP53I3 TPCN1 TPI1 TPM1 TPM2 TPM3 TPM4 TPRA1 TPT1 TRABD TRADD TRAF3IP3 TRAF7 TRANK1 TRAP1 TRAPPC6B TREML2 TRIP12 TRIR TRMT61B TRNT1 TRUB1 TSC1 TSC22D4 TSLIG3A TSN TSPAN14 TSPAN15 TSPAN4 TST TTC1 TTLL12 TUBA1A TUBB TUFM TXLNG TXN TXNDC17 TXNDC5 TXNIP TXNL1 TXNRD1 TXNRD2 U2AF1 UBA2 UBA6 UBAP2L UBE2M UBE2V1 UBE2Z UBE3A UBE4A UBLCP1 UBQLN1 UCKL1 UFC1 UFD1 UFL1 UGGT1 UPF1 UQCRC2 UROD UROS USO1 USP11 USP15 USP24 USP34 UTP14A UTP3 VAMP5 VARS1 VAT1 VBP1 VCAN VCP VCPIP1 VDAC3 VIL1 VIRMA VMA21 VNN2 VPS25 VPS26B VRK1 VSIR VWA5A VWF WARS1 WAS WASF2 WBP11 WBP2 WDFY2 WDFY3 WDR13 WDR20 WDR24 WDR26 WDR33 WDR37 WDR41 WDR45 WDR89 WIPF1 WRAP53 XAB2 XIAP XXYLT1 YARS1 YARS2 YES1 YPEL5 YTHDC2 YWHAE YWHAG ZAP70 ZC3H11A ZC3H12C ZC3H13 ZC3H4 ZDHHC20 ZDHHC5 ZFP62 ZFYVE27 ZMPSTE24 ZMYM3 ZNF146 ZNF276 ZNF316 ZNF414 ZNF512 ZNF668
